Paper: PMC8968038
Gene lists read by software from the paper's tables and supplementary files (Rummagene). Names were converted to human gene symbols, whatever the organism studied; row order is not kept.

Column: fonc-12-854598.nxml--Immune_cell_types
Caption: cell-specific markers were further confirmed by analyzing the database of TIMER as shown in **Table 3**  Correlation between MD2 and immune cell-specific markers in gliomaRCD8+ T cellCD8BT cellCD3DCD3EB cellCD19CD79AMonocyteCD86TAMCD68IL10NeutrophilITGAMNatural killer cellKIR2DL2KIR2DL3Dendritic cellCD209NRP1Th1 cellSTAT1STAT4Th2 cellSTAT6Tfh cellIL21Th17 cellSTAT3T cell exhaustionLAG3HAVCR2PDCD1Treg cellFOXP3
Genes (23): CD19, CD209, CD3D, CD3E, CD68, CD79A, CD86, CD8B, FOXP3, HAVCR2, IL10, IL21, ITGAM, KIR2DL2, KIR2DL3, LAG3, NRP1, PDCD1, STAT1, STAT3, STAT4, STAT6, STIM1
